Gene lists read by software from the paper's tables and supplementary files (Rummagene). Names were converted to human gene symbols, whatever the organism studied; row order is not kept.

Genes (13): KDM6B SMARCC1 SMARCA4 SETDB1 CDX2 CARM1 KLF5 TEAD4 EED NANOG POU5F1 SUV39H1 GATA3
Column: v1.xml-Table_1-TF_epigenetic_regulator

Paper: PMC4276566
